Paper: PMC12842487
Gene lists read by software from the paper's tables and supplementary files (Rummagene). Names were converted to human gene symbols, whatever the organism studied; row order is not kept.

Column: ijms-27-01096.nxml-Table_3-Gene
Genes (10): ARID1A, CCND1, CTNNB1, FBXW7, FGFR2, KRAS, PIK3CA, PPP2R1A, PTEN, TP53
